Gene lists read by software from the paper's tables and supplementary files (Rummagene). Names were converted to human gene symbols, whatever the organism studied; row order is not kept.

Genes (229): KLC1, PHLDA1, NAV2, WDR62, TBCE, LRRC41, TEAD1, ANGEL1, SRC, ANTXR1, ZNF639, TRAPPC2, CLK4, FMNL1, CDC42EP4, ACAP2, CREBBP, CMAS, FAM120AOS, FBXO11, PRUNE2, ABI3BP, HACD2, SEC14L2, BAZ2A, KLHL3, MMAB, ZNF451, WDFY1, MTFMT, FOXP2, CCDC93, NR4A3, LAMA2, CNDP2, MAP4K2, LIPC, INTS11, RAB3GAP1, ARHGEF7, NSD3, A2M, EHD1, FCHSD2, ADCY5, CLTB, RPL38, HERC1, SP140L, PYCR1, MEF2A, KIAA0930, C9orf78, NSL1, C22orf39, RAD50, SPTAN1, RANBP3, TMED10, SKIL, SPOCK2, ZNF688, CRYAB, SELENOT, CNIH2, PRLR, COLEC12, PLLP, NALF1, APEH, COPS2, STAT3, ELOVL7, MAG, PPEF2, POGK, KIAA0408, ATP13A2, MNT, TMEM130, ADGRB2, MRPS11, NUDT16, TAL1, TRAPPC5, INKA2, PLXNA1, BHLHE41, DDI2, ITGA7, CTSA, PDLIM7, DCUN1D1, ERCC8, HYDIN, AQP1, PTPRS, TSPAN31, EGLN1, PANK3, NCAPG2, SS18, ATP13A4, CELSR2, GRINA, INSIG1, FHAD1, PWP1, WDR90, ZBTB47, RNF115, LPIN2, DCAF4, PITPNM1, PPP2R5C, MTFR1L, SV2C, NCAN, TMEM154, RPN1, GCOM1, SPTB, DLK1, CERS2, ZNF8, MAPK8IP1, EEIG1, SNX17, NIPSNAP1, TENT2, ZNF354B, NCS1, PER1, EXD3, SAMD4A, PLA2G6, GYS1, FGD6, SHF, HSBP1, CTXN1, FCN1, PCDH17, PEAK1, ABCC10, MAT2B, CSKMT, GLTP, MGAT5, CADM3, RAD1, DNAAF9, CNOT7, NCBP3, UHRF2, SCHIP1, TMEM178B, KRR1, ZBTB43, UNC5C, SMU1, HLA-F, HSPB1, DMAC2, GAK, NECAP2, SHISA5, HSPA6, PAXIP1, STRIP2, YEATS2, EHMT1, BIN1, SLC8A2, KIF21B, ZMAT5, SNX2, WSB2, CHP1, NARF, MAP1LC3B, STAU1, WARS1, NOP10, NRSN1, MLLT10, MROH1, BAG3, LRRC4B, MARK4, MAP3K9, LMTK3, CERKL, DHX8, PCNT, SCAF8, GNAO1, HAUS2, STARD8, OTUD7B, DCAF12, GGA1, POLDIP2, PKP4, RBM28, IRAK1, WASL, SAFB2, ANKRD12, SYP, MXD4, KCTD5, LRP8, CYFIP2, MARCHF5, SLC25A45, EMC10, CTDNEP1, CCBE1, PRR13, PRKCSH, RPL9, ZNF490, VTI1B, PGPEP1, SERPINE1, TGOLN2, SIAH1, RABL6
Column: 401_2024_2714_MOESM2_ESM.xlsx-DEG_PWS_T1_vs_PWS_T2-Unnamed_7

Genes (299): IRAK1, PARP14, RABL6, CIZ1, EMC10, GAK, CERS2, CDH11, DGKH, FCN1, LRRC59, PPFIA1, SCAF8, RPL9, SLC25A21, CLK3, CSKMT, SCAF4, DHDDS, WASL, SRGAP3, POLDIP2, MT-ATP8, PRR5, RAD50, SPTB, TRUB2, OAS3, GGA1, ATP1B2, GRINA, CNDP2, BIN1, PRIM2, TSHZ1, IGFBP4, ITPK1, ABCA1, WDFY1, RPA1, UBXN6, TXNDC11, NACC2, PCBD2, PLXNB1, FGD6, MROH1, CHD2, MYO5B, FAM219A, NFASC, CHP1, NTRK3, TPH2, SMARCC2, CTSA, SH3D19, MAP3K20, MSL2, TUG1, KCNQ2, APBB1, CRYAB, TRIM52, PAIP2, EMP1, UPF2, MTDH, MNT, ETV6, DCUN1D5, EGLN1, MAP3K9, ALDH7A1, MYLK3, MAG, VGLL4, VMP1, MICALL2, LPIN2, DHX8, A2M, KRT13, FAM168A, DDI2, SSH2, RNPEPL1, MAPT, PHKG2, RGS11, WDR90, SLC7A14, PAAF1, SAMD4A, ZMAT5, ANKRD12, NDUFA10, RBM6, FBLIM1, FRS2, ANTXR1, POLR2B, MT-ND6, ADCY5, MAFK, ARFGEF1, MARK4, SSH1, S100PBP, ZNF639, MLLT10, TSLIG3C, RBM10, TSHZ2, SH3PXD2B, ADGRB2, RCL1, SEC22C, WDR62, CDK17, DCAF12, TEAD1, TENT2, ZNF274, SEC24B, SH3BGRL3, YEATS2, ATE1, SLC25A45, PLXNA2, CADM3, NARF, PKP4, AKIRIN1, SRC, TLN1, NRP2, HBA2, HSPB1, FAM156A, ZNF200, ADAM10, EOGT, SRCIN1, CGNL1, SPACA9, PHLDA1, CHPF2, SAMD8, KIF21B, TFAP4, NCBP3, PRKCSH, SLC35E2B, FOXO1, CAPN15, NIPSNAP1, ACO1, NCKAP1, NOP10, NPTN, DNM1, ERMN, USP9Y, PLA2G6, TGOLN2, RHOC, PAK2, ABCC10, ATP5MG, ACP7, PRLR, FOXK1, TRAF3, STX16, SLC43A2, CNOT9, ESCO2, CELSR2, ZBTB47, PDE10A, DPH6, SNTB2, WDR89, RPN1, VDAC2, CLASP1, PRKX, SURF4, BAIAP3, DEK, POU2F1, SLC25A23, DDX11, MYO6, TMEM178B, KLHL11, LSM7, C9orf78, ZNF490, MYOF, CNOT6L, NRSN1, ATP2C1, SGSM1, EMC2, ARFGAP2, GNAO1, FER1L5, ZNF8, WARS1, PEAK1, CPS1, MARCHF6, GPR157, ARHGEF12, TSR1, ATP13A2, LEP, KDM4B, ZSWIM7, CDC42EP4, BCL2L1, CD24, FMNL3, FLNB, COPS2, FAM120AOS, PTPRS, IGFBP2, HAMP, RPL38, FLII, CD320, SBF1, INTS11, RC3H2, NCS1, PER1, NCKAP5L, BAZ2A, MRI1, EIF2B3, SHISA5, LRP8, PDLIM7, RRM1, MTFR1L, CFAP410, TPM2, PLXDC2, SOCS6, LENG8, DNAH14, SAA2, TRAPPC2, SNX17, KIAA1755, PHF23, DDX21, KIAA0930, GNPTG, CMAS, ITGB4, COLEC12, MRPS18C, UHRF2, NLK, BRIP1, CLK4, CUL4A, ABHD5, RPS19, PTPN5, WFS1, OTUD7B, CNOT7, SLC38A7, LMBRD1, DMAC2, DDX47, IFI44L, RAB3GAP1, PLXNA1, HLA-F, POLR2J3, HERC1, RIOK3, AQP1, STAT3, CRK, SMC1A, FBXO11, KANSL1, GGA2, SLC12A4, TMEM63A, PGPEP1, HECA
Column: 401_2024_2714_MOESM2_ESM.xlsx-DEG_Control_vs_PWS_T1-Unnamed_7

Genes (125): RPN1, SNX2, ZBTB43, CNDP2, PDLIM7, GAK, DCUN1D1, FMNL1, NARF, MAP1LC3B, A2M, ZNF639, NIPSNAP1, LIPC, CREBBP, MGAT5, CSKMT, SPTB, MAT2B, FBXO11, MAP4K2, PRLR, IRAK1, ZNF451, EGLN1, HACD2, NCAPG2, INSIG1, HSPA6, PLA2G6, LPIN2, ABCC10, WASL, CERKL, KLC1, MAPK8IP1, NCBP3, CMAS, MAG, TMED10, CRYAB, PWP1, WDFY1, VTI1B, PGPEP1, MARK4, BIN1, NR4A3, STAU1, PRUNE2, BAZ2A, NCS1, FCN1, SAMD4A, MTFMT, NAV2, PHLDA1, PLLP, DHX8, SRC, PLXNA1, PCNT, NUDT16, TENT2, FCHSD2, INKA2, CTSA, YEATS2, PITPNM1, ADCY5, PANK3, MLLT10, OTUD7B, SPOCK2, SELENOT, PTPRS, GNAO1, CHP1, PPEF2, EXD3, SHF, MEF2A, SLC8A2, GLTP, APEH, SNX17, INTS11, MAP3K9, C9orf78, NCAN, EMC10, ANGEL1, PYCR1, HLA-F, CLK4, SCAF8, NSD3, MMAB, ELOVL7, RAD1, NOP10, AQP1, SYP, UHRF2, ATP13A2, UNC5C, DDI2, KIF21B, CERS2, SS18, BAG3, RPL9, CNOT7, LRP8, COLEC12, RANBP3, WARS1, HSPB1, EHMT1, SEC14L2, CLTB, STAT3, GYS1, PPP2R5C, RAD50
Column: 401_2024_2714_MOESM2_ESM.xlsx-GO_Enrichment_pathway_analysis-Unnamed_21

Paper: PMC10982101
